Paper: PMC9949730
Source: Rummagene, which extracts columns of genes from supplementary tables. Genes are given as human symbols even where the study used another organism, and not in the table's order.

Column: 0066-782X-abc-116-03-0516.nxml--Genes_envolvidos; 0066-782X-abc-116-03-0516.nxml--Genes_involved
Caption: as familial hyperaldosteronism, Liddle's syndrome, congenital adrenal hyperplasia, and hereditary pheochromocytoma and paraganglioma ( **Chart 3.8**)  – Causes of monogenic hypertensionSCNN1B and SCNN1GCYP11B1HSD11B2NR3C2WNK4CLCN2KCNJ5CACNA1H
Genes (7): CLCN2, CACNA1H, NR3C2, WNK4, KCNJ5, CYP11B1, HSD11B2
